Paper: PMC11732453
Gene lists read by software from the paper's tables and supplementary files (Rummagene). Names were converted to human gene symbols, whatever the organism studied; row order is not kept.

Column: mmc3.xlsx-Sheet1-Unnamed_2
Genes (82): BCAT1, FAM234A, FKBP1B, COBL, MYOZ2, GBE1, PPP1CC, SRL, RBM3, GPCPD1, CAT, ATP1A1, CAV1, SLC16A1, MLF1, CACNB1, ASPH, CAVIN1, TRIM63, ACTC1, POSTN, HOMER3, SGCB, SERPINH1, ALDOA, CPM, VAMP3, PACSIN3, NEB, MYBPC1, NPEPL1, CEBPB, PM20D2, EML1, GADL1, COMTD1, ADSS1, FLNB, ATP12A, UCHL1, PLIN2, SLC41A3, USP13, ALB, GSTM2, TXNL4A, ASB1, SGCG, TNNC1, SCRN2, PGM2L1, LNPK, CHCHD2, LMNB1, HSPB1, TPM2, APOBEC2, ATP1B4, CLIC5, ITGA7, IGF2BP1, PRPS1L1, GLUL, CD7, CLEC3B, TMEM182, FABP3, KLHL31, SERPING1, UBAP2L, TTN, RAB10, COL28A1, GSTA2, DECR1, PLSCR1, ALDH1A1, CAVIN4, IMPA2, MYH11, TST, LMNA

Column: mmc4.xlsx-Sheet1-Unnamed_2
Genes (755): RTN1, ATP1A2, MTM1, ARHGEF12, CAST, MAP1A, SAMD4A, AKAP13, WAPL, MAP2K3, USO1, ZRSR2, MBP, KLC2, EDF1, MPRIP, SNX3, STXBP5, EIF5A, SUMO1, G3BP2, ARHGAP1, RPS3, KLHDC4, VAMP3, ANXA1, G3BP1, POPDC3, SEPTIN2, HNRNPU, CAPZB, RER1, PPP1R12A, SSR3, MAPKAPK2, PNPLA7, MAP1B, PRR33, PPP1R1B, MAP2K4, MARCKS, RBM23, SHB, SSB, PGM5, GPHN, PHLDB1, EEF1D, TMPO, PGK2, MEA1, DPY19L1, MBNL2, SLC22A13, RPTOR, ROCK2, SPEG, MYO1C, SH2B1, LEMD2, SCAMP3, ALDH1A1, GLUL, MTMR3, SYNJ2BP, CHAMP1, HECW2, EIF3A, CTPS1, RPLP0, HSPA5, STIM1, ALPK2, BCLAF1, ITSN1, RRP12, HOMER3, PDHA2, CLIP1, SNTB2, SYAP1, PSMF1, TPM3, HNRNPUL1, MYLK2, RPS27, CAND2, ZFYVE1, DKC1, ITGB1BP2, CD34, PPP1CA, RTN4, ACTN1, SH3KBP1, PCYT1A, TCAP, SRSF6, SH3PXD2A, UTRN, ATXN2L, TNIK, CASQ2, ASPH, PFKM, EDC4, ANXA6, RANBP10, PPP1R1A, HNRNPH2, CDC37L1, PSMB5, DNAJC5, OSBP2, FGF13, MAP7D1, CASC3, PALLD, SAFB, CDC42EP4, HSPB1, EIF3J, ZC3H14, FGB, ANKRD28, MICALL1, SIK2, MAP2K2, CCNYL1, ADRM1, PKM, CKM, NOP56, ISY1, EIF4B, LMO7, PAK2, TRDN, ZC3H7B, VPS13D, CALCA, NAPA, HDLBP, CHMP7, DMAP1, TCOF1, STX6, ZCCHC7, NUP98, MYO18A, RBM15B, MYH15, SH3BP5, PFKFB1, HMGA1, CDC123, OTUD6B, SERBP1, IPO4, FSD2, AK1, KCTD12, CNPY3, HSP90AB1, ARHGDIB, RPAP3, ANK3, MDH2, CAP2, ASB14, ALPK3, ARMC1, IQGAP2, GFPT1, CC2D1A, EIF4H, HNRNPA3, MYBPC2, HNRNPDL, MYOM2, ADD3, TRAPPC12, LDHA, GYG1, CLASP1, DCAF6, GIGYF2, FNBP1, ACIN1, ACTN2, GPS1, RASA3, SPTAN1, TALDO1, JMY, ARHGAP17, PDCL3, NAXE, MYOZ1, SMTNL2, CFL2, PPP1R12C, PPIL4, RRAS, PDIA6, BEST3, NDUFV3, PERM1, DYNC1LI1, ACTC1, WDR20, FBN1, RCAN1, SERPINF2, STBD1, SYNRG, CAMK2B, UBE2O, FNBP4, XIRP1, RNF123, RBM20, SGTA, DTNA, PLEKHO2, CCDC6, ARFGAP2, WWP1, SCRIB, PDZD8, PPP6R3, NMT1, LSM14B, USP5, NDRG1, CTTN, GAPDH, CARMIL1, KAT2B, SRPRA, EIF4G1, TTC7B, AHCTF1, BTBD7, TIPE3, EI24, CTNNA3, STX8, BABAM1, TBC1D1, EIF4G2, NEB, ASMTL, PPP1R2, GOLGA3, LMNA, TNNT3, PDS5B, CASKIN2, REEP1, ARHGAP45, YOD1, MYLK4, RPRD1B, PALM2AKAP2, USP39, EPN3, PGM1, ESYT2, PGRMC2, NEDD4, PPP1R3D, SLAIN2, GSK3A, NFIA, EPB41L2, TMEM100, RANBP3, SYPL2, PDCD5, PCM1, STAT5A, PIKFYVE, DNAJA4, NPM1, ANK2, PRP4K, CKMT2, LMNB2, MLIP, BAG3, TNRC6B, RAB12, R3HDM1, PPP2R5A, IGFN1, CAPNS2, RBM8A, USP19, HTT, ARHGAP35, PLXDC2, NFIB, MAP3K5, OSTF1, CLASP2, CMYA5, NEXN, ABLIM1, YWHAE, ABCC9, SF3A1, LIMCH1, APPL1, PACSIN3, AGL, CARHSP1, RPS6KA3, RCC1, TPM1, SERINC1, SNTB1, TOM1, TPI1, PTGES3, CACNB1, TCF25, EHBP1L1, FUNDC1, SRL, CAV1, TDRD3, ZC3H15, USP47, PXN, ALDOA, LRRFIP1, DST, PA2G4, SSH2, OXSR1, MTDH, TMEM38A, SLC41A3, CPEB3, HDGF, TMX4, SEC16A, TTN, KMT2C, MYO9B, FOXO3, PFKFB3, SUDS3, TOMM34, STRIP1, PPP2R3A, PDPK1, BIN2, FYCO1, DYRK1A, ADD1, HSPA8, MAP4, FLNB, BTC, DES, CAVIN4, VRK3, MYL11, PGRMC1, TJAP1, CNOT4, PLEKHA6, MUSTN1, TMSB15B, PDCD4, GBF1, ZRANB2, MTFR1L, AKAP1, HNRNPK, USP8, AKAP6, PRKAR2A, MRE11, GPAM, KMT2D, MEF2D, CTTNBP2, BCKDHA, HSP90AA1, SFPQ, MEF2A, PRKCA, DNAJC1, KPNA3, AHSG, JPH1, YBX1, PI4K2A, SMYD1, VDAC1, YBX3, TJP1, KIF13B, PDCD6IP, EEF1B2, RPS3A, SPTB, EIF5B, GRAMD4, DYSF, XKRX, CTNNB1, MPP1, CD28, DCTN1, PDLIM3, PEBP1, PDE4DIP, PALMD, TNNC2, CDC42BPB, PLCL2, PRKCQ, OBSCN, CRYAB, MYH9, PPP1R3A, RBM12B, TLE3, ABRA, FGA, PPWD1, ZZEF1, TOMM70, HSPB8, FHOD1, SKIC2, VDAC2, AKAP12, ARHGEF6, DDX3X, GGA1, USP15, ANP32A, GPN1, RAD23A, MICAL3, ABLIM2, NFIL3, GATAD2A, TOP2B, VIM, USP4, OSTM1, ENO1, SLTM, SYNE2, KIAA1217, EIF4EBP1, SNTA1, YTHDF3, PURA, MYPN, ATP2B4, KCNJ8, PSMA3, FHIP1B, PRKN, SSRP1, JPT1, PRKCD, ARFGAP3, DENND4A, KIF1B, MAPK3, CTR9, MAP7D3, FXR1, UQCRHL, UBR4, RRAGC, NCOA2, PRKAB2, SCAF11, AFAP1L2, LARP4, TMEM109, CNBP, PPP1R7, SRRM1, MECP2, HNRNPA2B1, SIN3A, SON, GET3, TRIOBP, MYBPHL, PRKACB, YAP1, MAP3K7, UFL1, LIMA1, COBL, PNN, ARHGAP29, DPF2, R3HDM2, GPI, VCPIP1, FBP2, EIF2S2, CKAP5, CNOT12, ZFC3H1, EPS15, NUCKS1, PLAA, CTNNA1, GATAD2B, BZW2, STX18, ENSA, BLTP1, RBM25, ACSL1, STXBP1, SEC62, SPTBN1, BID, TUBA1A, ATP2A1, LNPEP, OSBP, SVIL, EEF2K, SUN2, DMD, TNNI2, LMOD3, SUGP1, CEP43, KPNA4, PGAM1, RIPOR2, BPTF, NUCLEOLIN, FBLN1, SORBS1, EAPP, EML4, SNX21, YWHAQ, MARK1, FRMD8, MACF1, EIF3B, SLC25A11, FNIP1, RBM33, CDC42EP1, ANKRD39, SPAG9, DDX42, USP14, DYNC1LI2, CCNY, RC3H1, CARD8, PRPSAP2, LYSMD2, CAPZA2, MCRS1, EIF4EBP2, KIFBP, UFD1, SMTN, PRPSAP1, ASB2, STRN3, MAST2, TRIP12, SYNM, N4BP1, TNS1, RBBP6, KTN1, AMPD3, EEF1A2, ANXA2, SYNPO2, PI4KA, CAMK2G, BCAR3, PPM1E, VPS13A, UTP3, ANKIB1, AKR1B1, STK11, MFAP1, USP10, SCN4A, VPS4B, MAP3K15, SRF, PSEN2, STRAP, EDC3, C5orf15, LSM14A, MAPT, HDAC2, CACNA1S, PHETA2, UBQLN1, PDLIM7, NACA, NELFE, MPHOSPH10, TPM2, BYSL, MIA2, PSMD4, FRY, BCL10, CAMSAP1, NSFL1C, PAK1, TFEB, PROB1, LBR, ARPP21, PIP4K2B, RHBDF1, EML1, AKAP7, ACTB, ZFP91, SEC24B, THRAP3, JPH3, TMCC1, LARP1B, MAP1S, RPLP2, MYOM1, TPD52L2, SLC26A5, PDAP1, RIPOR1, YLPM1, RAF1, PLCD4, PEX1, SLC25A4, PHF2, CHMP2B, HSPA2, SLC20A2, LSMEM1, FMO4, SYDE2, MAST4, MLF1, GNG7, HOOK3, LDB3, UBQLN4, ZC3H18, DOCK7, PTPN21, CEBPD, DEK, SRSF2, CLIP2, SH3BP4, NSRP1, FGL2, SAFB2, MON1A, SYNPO, LARP1, UBAP2, DNAJC6, CLNS1A, CAVIN3, NAXD, PDLIM5, NAP1L4, XRCC4, AMPD1, YWHAZ, MYOZ2, RTN3, EXOC1, USP24, EYA4, SIK3, MAX, PLEKHF2, PSMD11, PSMC3, COPS7A, NKAPL, MYO18B, EAF1, MYOZ3, BIN1, PUM1, STX7, FAM114A1, AP3B1, NCOR1, DNAJB4, FKBP15, MIDEAS, CAMK2D, SPAST, MATR3, SMARCD3, PHKA1, ZCRB1, LRRFIP2, HYOU1, UBR3, AGPS, TBC1D4, PRKAR2B, ATL2, ZMYND8, SEC22B, CCM2, FRMD5, SYNPO2L, HDAC9, YWHAG, ABI2, REXO1, PHKB, RBM10, ENO3, CNN3, NEDD4L, TACC2, NUDT19, ARPP19, SMG8, GEMIN2, MYBPC1, RYR3, PKN2, ANKRD10

Column: mmc5.xlsx-energy_metabolism-related-Unnamed_2
Genes (41): PYGL, GAPDH, ATP5MF, ATP5PD, CS, ATP5F1E, ATP5ME, IDH3A, ALDOC, GYG1, GPI, ATP5PB, CKB, HK1, HKDC1, ATP5MC1, SDHB, MT-ATP8, SUCLA2, PDHA2, SLC25A4, FH, LDHA, PFKM, CKM, PDPR, GSK3A, GYS2, ATP5PO, ENO1, FBP2, SLC25A6, ATP5F1C, ENO2, ATP5F1B, CKMT2, PKLR, AGL, PFKP, ALDOA, SDHA

Column: mmc5.xlsx-myofiber-related_proteins-Unnamed_2
Genes (73): ACTB, MYOM1, NEB, CAPZB, SYNPO2L, ATP2B4, MAPT, CACNA2D1, TUBA1A, ATP12A, CALM2, MYL12A, MYLK2, MYL1, TNNC1, CAPZA1, MYOZ2, CAPN6, ACTN2, MYO18B, MYH10, SCN4A, ARPC1A, SRL, CLIP1, MYBPC2, MYO1C, SLC41A3, MYO10, CFL2, MYO1B, ATP1A2, ARPC5L, CAMK2G, TNNI2, CACNA1S, LETM1, PALLD, CAPN1, CAPZA2, MYOZ1, SYNPO2, CLIP2, MYOM2, TNNC2, ATP1B4, TMCO1, XIRP1, TTN, PDLIM5, CACYBP, CALR, SYPL2, CACNB1, MYBPC3, TPM1, MYBPH, ATP2A2, ATP2A1, TNNT3, MYH11, MYH9, TPM3, MYBPC1, MYL11, SYNPO, MYH15, ATP1A1, TPM2, ACTN1, MYPN, TCAP, MYH7

Column: mmc5.xlsx-kinases_and_phosphatases-Unnamed_2
Genes (29): PHKB, RPS6KA3, ALPK3, MAP2K2, PRKAA2, CAMK2G, COQ8A, PRKCD, MYLK2, PRKCA, MAP3K20, PRKACB, OBSCN, CAMK2D, EEF2K, MAP2K1, AKAP1, MAPK3, PDK3, CSNK2A1, SPEG, PRKCQ, PAK2, PHKA1, NEK9, STRAP, PRKAR2A, PHKG1, ROCK2

Column: mmc6.xlsx-myofiber-associated-Unnamed_1
Genes (121): NEB, FKBP15, TPM2, USP24, DYNC1LI1, MYO18A, DES, MAST4, SYNPO2, BIN1, FLNB, OBSCN, MEF2D, UBR4, ACTN1, PDLIM5, CALCA, MAP1B, MYOZ3, FLNC, LMOD3, PSMC3, SVIL, KLC2, BIN2, TNNT3, SYDE2, MYL11, MYBPC1, MYLK2, USP5, USP10, SYNM, TPM1, MYBPHL, MPRIP, DEK, PNPLA7, DMD, SPTBN1, MYBPC2, RAF1, DTNA, SYNPO, MICAL3, LIMA1, MLIP, PDLIM3, COBL, KCNJ8, LNPEP, USP4, PXN, MBNL2, ABI2, TTN, TMOD4, TUBA1A, CFL2, SLC25A4, CACNB1, ABRA, NACA, TMSB15B, MYPN, LSMEM1, LDB3, MYOM1, MYOZ1, UBQLN1, TRIOBP, STIM1, CAMK2G, MTMR3, MAPT, SPEG, CAMK2B, MAP3K15, MACF1, ATP2A1, MYO18B, MAP7D3, SSH2, MARK1, LIMCH1, USP8, MYH15, MCRS1, MYH9, STRIP1, ACTC1, RYR3, DYSF, DCTN1, XIRP1, PDZD8, MYLK4, MYOZ2, MYL1, MATR3, PALLD, MYOM2, ADD1, FOXO3, LEMD2, ATP1A2, USP47, CASQ2, MAPK3, CACNA1S, MEF2A, ACTN2, SRL, PRKN, TRIP12, LMO7, SYNPO2L, CAMK2D, DST, MFAP1, ATP2B4

Column: mmc6.xlsx-glycolytic-Unnamed_2
Genes (14): PGAM1, PKM, SLC41A3, GAPDH, TPI1, ENO1, LDHA, PGK2, AGL, GYG1, GPI, ENO3, PGM1, PFKM

Column: mmc6.xlsx-kinase_and_phosphorylase-Unnamed_2
Genes (43): STRAP, MARCKS, CAMK2B, MAPK3, PHKB, CAMK2D, SIK2, PPP2R5A, PPP1R3D, PRKAB2, MAST4, PRKCQ, NUCKS1, RPS6KA3, ROCK2, CKM, AKAP6, MYLK2, MYLK4, CAVIN3, PRKCD, MAP3K15, PPM1E, PFKFB3, PRKCA, MPRIP, PPP1R12C, RAF1, ALPK3, PHKA1, PPP1R3A, PPP1CA, TNIK, PPP1R7, SSH2, AKAP1, EEF2K, CAMK2G, PRKAR2B, PI4K2A, PPP1R2, PIKFYVE, PACSIN3
